Paper: PMC12642332
Source: Rummagene, which extracts columns of genes from supplementary tables. Genes are given as human symbols even where the study used another organism, and not in the table's order.

Column: 40359_2025_Article_3649.nxml-Table_5-Hypothesis
Genes (7): H1-4, H1-5, H1-3, H1-1, RLN2, H1-6, H1-2
